Paper: PMC10796741
Gene lists read by software from the paper's tables and supplementary files (Rummagene). Names were converted to human gene symbols, whatever the organism studied; row order is not kept.

Column: fvets-10-1296208.nxml-Table_3-Groups
Genes (16): RPL13A TPM1 GPI RPS29 TPM4 PSMD1 MYL9 PSMD6 PGK1 FLNC PSME4 RPL11 PKM ENO3 RPS23 PSMB4
